Source: Rummagene, which extracts columns of genes from supplementary tables. Genes are given as human symbols even where the study used another organism, and not in the table's order.

Genes (26): TNF IL18RAP IL1RN PIK3R5 HRAS CD14 SOCS3 IL6 IL18 VEGFA NGFR IL36G FOS IL1R2 TNFRSF1B IL1B PIK3CD COL1A1 NFKBID TNFAIP6 IKBKE NFKBIE IL36R PIK3C2G RAP2B ABCB1
Column: 13075_2022_2899_MOESM5_ESM.docx-3-Symbol
Caption: below (the raw data used to prepare Fig. 3 are listed in supplementary Table S**2**)  Additional file 5: Table s2. Microarray-based gene expression profiling of the BLM-induced SSc model treated with MT-7117

Paper: PMC9434962
